Paper: PMC1557729
Gene lists read by software from the paper's tables and supplementary files (Rummagene). Names were converted to human gene symbols, whatever the organism studied; row order is not kept.

Column: bcr1506.nxml--Symbol
Caption: genes used in the prediction for each of these subgroups is presented in Table **4**  Response prediction gene listsZNF146RFC3DLDEIF3S8SOD1PBEF1CD9TCEB1IGFBP4STMN1NDRG1PAMARHEMAPK6SFRS11TESK1THRAP3PTPN7PSMC6CD47RESTPCNACTPSARL6IPCDH1ITSN1GATA4SNRPBDLG7KCNN3
Genes (30): ARL6IP1 CD47 CD9 CDH1 CTPS1 DLD DLGAP5 EIF3C ELOC GATA4 IGFBP4 ITSN1 KCNN3 MAPK6 NAMPT NDRG1 PAM PCNA PSMC6 PTPN7 REST RFC3 RND3 SNRPB SOD1 SRSF11 STMN1 TESK1 THRAP3 ZNF146
